Paper: PMC12722630
Source: Rummagene, which extracts columns of genes from supplementary tables. Genes are given as human symbols even where the study used another organism, and not in the table's order.

Column: 12672_2025_Article_3546.nxml-Table_1-Gene
Genes (61): CENPM DLGAP5 ZEB2 KIF20B SRSF7 RASGEF1B UBE2C CDKN3 DUT FASLG HMGN2 SMC2 MAP2K2 CD3E ZWINT CENPE PCNA MXD3 CCNA2 CENPW HMGB1 NUSAP1 TUBA1B LDLRAD4 PCLAF CENPF HMGB2 VPS37B TMIGD2 NR4A2 AHI1 SMC4 AURKB LAYN CDC20 ASXL2 TMPO CKS1B CENPK STMN1 DEK ANP32B CCNB1 CLNK NUF2 NUCKS1 PTTG1 SGO2 ARL6IP1 ZFP36L2 UBE2S MKI67 ITGAE ANP32E DNAJC9 SAE1 PTPN22 BIRC5 KPNA2 TK1 FOSL2

Column: 12672_2025_Article_3546.nxml-Table_2-Gene
Genes (7): PRF1 CKS1B ITGAE ZFP36L2 LCP1 PTTG1 HSP90AA1

Column: 12672_2025_3546_MOESM2_ESM.xlsx-tableS1-Unnamed_0
Genes (133): AHI1 KLRC2 PTTG1 CCNB1 GZMA DNAJC9 DTYMK CCNA2 JUND TMIGD2 SLA2 H4C3 G3BP2 SYTL3 UBE2T ARL6IP1 PIK3R1 GNPTAB NASP MT-CO1 MAP2K2 ASXL2 KPNA2 HMGB2 CENPW PCLAF CENPM STMN1 SMC2 OGA NUDT1 CD3E MT-CO3 C12orf75 FOSL2 MT-CO2 DLGAP5 HMGB1 PCNA TUBB PTMS CLNK COTL1 METRNL CENPK CCL4 KIF22 VPS37B CLSPN SRSF7 CKS1B MKI67 LAYN AKAP5 CENPE NAP1L4 MT-ND3 TYMS ZWINT GNLY TOP2A TMPO ATP5IF1 PDE3B ATAD2 KIR2DL4 LDLRAD4 RGS2 CSF1 CDK1 ITGA1 DUT MT-ATP6 ZEB2 CCL5 H2AZ2 CENPF TENT5C PTPN22 TK1 LCP1 MT-CYB SLC7A5 CLEC2B KLRD1 H2AX SAE1 GTSE1 CRTAM NCAPG HMMR DNAJA1 TPX2 ATP5F1C PRF1 UBE2C ATP5MG NKG7 CDKN3 ATP5MC3 GZMB NUF2 CENPA CDC20 KIF20B AURKB FASLG RASGEF1B ANP32B IKZF3 NR4A2 PDE4D HSP90AA1 NUCKS1 UBE2S ENTPD1 TUBA1B CD8A SCX SGO2 SMC4 RAB27A ASPM NUSAP1 CKS2 ANP32E H2AZ1 MXD3 BIRC5 ZNF331 ZFP36L2 RRM2 HOPX

Column: 12672_2025_3546_MOESM2_ESM.xlsx-tableS2-ENSEMBL; 12672_2025_3546_MOESM2_ESM.xlsx-tableS2-exposure
Genes (109): PTTG1 LDLRAD4 PCNA TMIGD2 NUCB2 HMGN2 SAE1 FASLG C12orf75 ZFP36L2 COTL1 G3BP2 CCNB1 IDH2 MXD3 CD3E ASF1B HMGB2 NUDT1 CKS2 HMGB1 PTPN22 SLA2 DNAJC9 DTYMK KPNA2 CKS1B AHI1 KLRC2 KLRD1 KIF20B HSP90AA1 CENPE CLNK CCNA2 MAD2L1 RGS2 SRSF7 ARL6IP1 IKZF3 CENPW ASXL2 NKG7 PDE4D RASGEF1B FOSL2 PIK3R1 PTMS MAP2K2 SLC7A5 NUF2 ITGA1 VPS37B KIR2DL4 TUBA1B PDE3B LAYN TMPO CENPK PRF1 ANP32B CD8A CDKN3 TYMS AURKB RUNX3 NUCKS1 LCP1 NUSAP1 UBE2C STMN1 DLGAP5 DUT TUBB HOPX CENPF UBE2S RAB27A ENTPD1 METRNL NAP1L4 ZWINT DUSP5 CSF1 ANP32E SGO2 NASP NR4A2 ITGAE GZMA SYTL3 GNLY CENPM JUND CDC20 CLEC2B DEK ZEB2 GZMB PCLAF GNPTAB TK1 CRTAM ZNF331 BIRC5 MKI67 SMC2 SMC4 KIF22

Column: 12672_2025_3546_MOESM2_ESM.xlsx-tableS3-exposure
Genes (54): CD8A GNPTAB NAP1L4 COTL1 AHI1 CRTAM SLA2 IKZF3 NKG7 TUBB DUT PIK3R1 UBE2S NUDT1 RGS2 PDE4D ASF1B PRF1 KIR2DL4 ITGA1 GNLY METRNL SLC7A5 HOPX SYTL3 GZMB PTMS NUCKS1 ZNF331 IDH2 DTYMK CENPK C12orf75 JUND MXD3 KLRD1 RUNX3 CKS2 SAE1 GZMA ZEB2 DUSP5 RAB27A CSF1 ENTPD1 NUCB2 DNAJC9 NUSAP1 MAD2L1 G3BP2 HSP90AA1 CLEC2B LCP1 KLRC2

Column: 12672_2025_3546_MOESM2_ESM.xlsx-tableS4-exposure
Genes (50): NUDT1 CENPK CLEC2B KIR2DL4 HSP90AA1 PIK3R1 KLRC2 RUNX3 CD8A C12orf75 GZMB ZNF331 NKG7 DTYMK DUT NUCKS1 ZEB2 HOPX PRF1 SAE1 CKS2 ENTPD1 DNAJC9 G3BP2 GNLY NUCB2 PDE4D SLC7A5 RGS2 IKZF3 SYTL3 ASF1B JUND PTMS AHI1 GZMA NUSAP1 IDH2 SLA2 COTL1 CSF1 ITGA1 GNPTAB TUBB NAP1L4 LCP1 KLRD1 DUSP5 CRTAM MAD2L1

Column: 12672_2025_3546_MOESM2_ESM.xlsx-tableS5-Gene
Genes (54): STMN1 ANP32E NR4A2 KPNA2 SMC4 SAE1 LCP1 PDE3B TMPO HSP90AA1 CENPK CLNK NASP SMC2 ASXL2 DUT MKI67 RASGEF1B PRF1 CENPF ZWINT HMGB2 LDLRAD4 HMGB1 DNAJC9 FASLG PTPN22 CENPM NUF2 MXD3 FOSL2 CDKN3 UBE2S CCNA2 AHI1 CDC20 CENPE NUCKS1 CCNB1 VPS37B NUSAP1 CD3E KIF20B ZFP36L2 PTTG1 BIRC5 DLGAP5 LAYN SGO2 CKS1B MAP2K2 ITGAE CENPW HMGN2
